Gene lists read by software from the paper's tables and supplementary files (Rummagene). Names were converted to human gene symbols, whatever the organism studied; row order is not kept.

Genes (59): ACTB, ACTG1, ACTN2, ACTN3, ACTN4, AKT1, AKT2, ARHGAP5, BCAR1, BIRC3, CAPN2, CAV1, CAV2, CAV3, CCND1, COL1A1, COL1A2, COL4A6, COL5A1, COL5A2, CRKL, DDI1, DOCK1, EGFR, ERBB2, FLNA, FN1, GRB2, IGF1R, ITGA4, ITGA5, ITGA6, ITGA8, ITGAV, ITGB1, KDR, LAMA2, LAMA3, LAMA4, LAMA5, MAPK1, MAPK9, MET, PARVB, PIK3R3, PIK3R5, PTK2, RAPGEF1, SHC3, SPP1, THBS1, THBS4, TNC, TNXB, VASP, VAV2, VCL, VEGFC, ZYX
Column: JBB2009-917084.nxml--Gene
Caption: rate of 4.74%, 65 important genes, including 7 upregulated genes and 58 downregulated genes (**Table 2**)  Gene names, gene descriptions, and significance analysis results of mapped genes in focal adhesion pathway obtained via SAM analysis, where “[ ]” showed upregulated (+) or downregulated (−) by rCFES treatment at q-value <5%SHC3ACTN2BIRC3SPP1AF086032KDRDDI1ACTBFLNAACTG1CAV1ITGB1ITGA6COL1A2CAPN2AKT1TNXBITGA5RAPGEF1ITGA8ITGA4PIK3R3FN1LAMA4THBS1IGF1RCOL1A1CCND1METACTN4AK025363AKT2CAV2VCLZYXTNCACTN3VASPCOL5A1VEGFCFAKPARVBCOL4A6LAMA5MAPK1THBS4ERBB2AF207599DOCK1COL5A2PIK3R5ITGAVLAMA2ARHGAP5VAV2CAV3BCAR1EGFRMAPK9AA599881GRB2LAMA3CRKL

Paper: PMC2702506
